Gene lists read by software from the paper's tables and supplementary files (Rummagene). Names were converted to human gene symbols, whatever the organism studied; row order is not kept.

Genes (45): NF1 IRS1 AMER1 MLH1 TET2 CD274 EPHA7 NFE2L2 MAP3K4 SMARCA4 PIK3C2B SLIT2 IRS2 RARA ALOX12B CHD4 FBXW7 ERCC4 IFNGR1 ARID1A SMAD4 GATA2 RECQL4 BCR TMPRSS2 KMT2D ABL2 PMS1 ALK TSC2 MALT1 ARID5B PLCG2 CARD11 MST1 DNMT3A POLE APC RANBP2 TAF1 IKZF1 BTG1 BRCA2 LRP1B ETS1
Column: supp_mcs.a006156_Supplemental_Table_S2.txt--Gene_refGeneWithVer
Caption: Supplemental Material

Paper: PMC9059782
